Source: Rummagene, which extracts columns of genes from supplementary tables. Genes are given as human symbols even where the study used another organism, and not in the table's order.

Genes (75): NR1D1 APOC1 WDR72 EGR1 GABRP TSPAN8 ACACB ADRB2 DNER SORBS1 PM20D1 LPL FABP4 PPP1R1B TIAM2 SFRP1 APOD C7 ZBTB16 PIP H2BC11 CLDN8 SCGB1D2 WIF1 SORBS2 SCN7A PPARGC1A SCGB2A1 MMP7 IL6 APOLD1 FOS PPFIBP1 ADIPOQ ATF3 RHOB TLCD4 PDK4 FAM13A KLHL24 ADH1B AGTR1 SLC60A1 KRT19 GAL NR4A1 THRSP OGN NR4A2 ANXA1 KRT77 CCN1 RHPN2 BTC ZBTB20 SLC2A3 RBP4 MUC7 FGFBP2 SCGB2A2 HSD11B1 FOSB STC1 RGPD2 WFDC3 DUSP1 DCD CCL27 KLF9 TIMP3 DEPP1 GPAM KRT18 JUN SIK1
Column: mmc4.xlsx-Sheet1-GSE14905
Caption: Supplementary data 4

Genes (79): SLC26A9 PI3 CCNB1 LCE3D SERPINB3 DEFB4B SPRR1A IGFL1 HPSE OAS2 CNFN KYNU SERPINB13 CXCL10 TMC5 TCN1 LYZ ATP12A GALNT6 KLK13 TMPRSS11D HAL KRT6A SLC44A5 CFAP251 IFI44L PRSS27 ARG1 KRT6C S100A7 S100A12 KRT16 RSAD2 IL36G RRM2 LTF MMP12 BMAL2 ADAMDEC1 EPSTI1 SPRR3 SLC7A11 OASL GM2A PCLAF RNASE7 KLK9 AKR1B10 HAUS7 SLC6A14 OAS1 CD24 CMPK2 CLEC7A SPRR2B S100A7A GPR15LG FCHSD1 CHI3L2 GDPD3 SPRR1B RHCG CXCL8 S100A8 GJB2 RGS20 MX1 LCN2 KLK6 HYAL4 HERC6 CXCL9 GDA S100A9 SPRR2G SERPINB4 DSC2 CHRNA9 WFDC12
Column: mmc4.xlsx-Sheet1-Unnamed_1
Caption: Supplementary data 4

Genes (78): GDA S100A7 EPSTI1 TTC39A A2ML1 RRM2 DEFB4B ATP12A CXCL8 SERPINB13 CCL20 SERPINB4 RSAD2 CCL18 CNFN IFI27 CD24 CCNB1 SPRR2G RHCG MMP12 SPRR2B RGS1 ADAMDEC1 RGS20 S100A7A IL36RN LTF KLK6 KLK9 MXD1 HAS3 S100A9 PRSS27 HAUS7 CFAP251 KYNU S100A8 OAS1 SPRR1A IGFL1 CXCL10 BMAL2 CD274 SLC6A14 TMPRSS11D SERPINB3 IL36G AKR1B10 PI3 SPRR3 TYMP HPSE CXCL13 KLK13 GZMB HERC6 LCN2 GPR15LG TGM1 CHI3L2 OAS2 S100A12 LCE3D PDZK1IP1 NAMPT STAT1 OASL TMC5 KRT16 ISG15 TCN1 GJB2 CLEC7A CXCL9 MPZL2 CXCL1 DSC2
Column: mmc3.xlsx-Sheet1-GSE13355
Caption: Supplementary data 3

Genes (79): CD207 DES ZBTB16 SOAT1 STXBP6 ELOVL3 TMEM255A F3 FABP7 HS3ST6 WIF1 SCEL NR3C2 EMX2 SERPINA12 OSR2 C14orf132 ACSBG1 C5orf46 GAL CCL27 FADS2 LEPROT SCGB2A1 PM20D1 CYP39A1 SCGB1D2 AQP9 MACROD2 GREM1 PTPN21 CST6 WDR72 NR1D1 THRSP FA2H MUC7 RGMB SVIP IGFL2 GREM2 CHP2 HSD3B1 LRRC17 FAR2 SP8 HSD11B1 KRT77 IL37 FHL1 LGR5 CDHR1 TPPP SLC1A6 WNT2B ZNF273 PIP SLC46A2 COCH FLG2 UST POSTN TSPAN8 ID4 C1QTNF7 SCD5 TLCD4 CLDN8 KRT79 SORD CLDN23 SORBS1 SOX5 ZDHHC11B MSMB GAN CRAT BTC AGTR1
Column: mmc3.xlsx-Sheet1-Unnamed_1
Caption: Supplementary data 3

Paper: PMC9668643
